Paper: PMC11990838
Gene lists read by software from the paper's tables and supplementary files (Rummagene). Names were converted to human gene symbols, whatever the organism studied; row order is not kept.

Column: plants-14-01081.nxml-Table_1-Treatments
Genes (5): CD4, KRT1, KRT3, KRT4, SLC25A5
